Gene lists read by software from the paper's tables and supplementary files (Rummagene). Names were converted to human gene symbols, whatever the organism studied; row order is not kept.

Genes (2073): SCN3B, OGDHL, MYOC, NMNAT3, GPM6B, NOD1, PFKFB1, CDH22, GRM8, ID3, CDON, PPP1R42, GRB7, ZSCAN4, RAET1G, TNNI3, TOR4A, TBC1D2, CFAP221, REM2, SLC28A2, KLHL32, LAMA1, S100A10, RAB27A, ST6GALNAC5, HTR2A, FXYD6, RGS3, SLC4A1, RIMS3, ITGB4, MANEAL, PRPH, ZFP36L1, FBXO27, SNORC, ERO1B, MT1M, ARHGEF28, ATP11A, FHOD1, LGALS1, PSD2, C16orf46, AK5, LGI2, HSD17B14, LRRTM1, ADM2, MACROD2, RAB34, FRRS1, SDK1, JPH2, PAQR3, SLC6A6, NMB, DLGAP4, FOLH1, SCN4A, DGAT2L6, DEUP1, ZGLP1, GRHL3, CTSF, SLIT1, ACSS1, EVPL, RANBP3L, CLMN, CCDC146, ETNK2, EBF4, TLE1, COL27A1, LRIT3, ARSJ, E2F1, IL1RAPL1, ABHD12B, TGFBR3L, CHRFAM7A, SCN4B, RORB, SPOCK1, RUNX2, TOB1, B3GAT1, SPON2, MLXIPL, FRMPD2, TUBA8, NRXN1, MT1G, INF2, LDLRAD3, DUSP5, OPRK1, DMRTB1, ACSL6, SRCIN1, SULT1C4, ARHGAP20, ACTBL2, PLXNA3, PCDHB9, KIF6, FRMD5, MGAT3, LRRC52, MRPL14, ADGRF1, PAPLN, BCL2L1, FMO1, PDZD7, SAMD5, ANXA1, IGF2BP2, MEOX2, LCN6, PLA2G10, MICAL2, SOX11, MVP, METTL24, GFUS, RAB29, ELOVL7, LRRC75A, MASP1, NPAS1, SSBP2, HAND2, MPZL2, PDE4C, DNAJB5, ATOH8, HAS2, PLA2G7, EMILIN2, SMPD3, ADAM23, SH3GL2, GRIP2, CACNG4, DPP6, PHEX, NKPD1, CSGALNACT1, SERPINA1, PRICKLE1, KLHL3, HBA1, ECM1, SDK2, KCNA2, EML1, SOD3, ADAM33, NEBL, LCN10, CDH6, RGS17, SBSPON, POU2F3, SLC2A12, ACMSD, GOLGA8K, SH2D6, PCDHGA9, COL15A1, CPED1, IL33, IGFL4, SERPIND1, BICD1, MPHOSPH9, TENM2, MAGI2, PCDHGC5, ANKRD65, SH3RF1, PDLIM1, FEZ1, LRP4, MAPK8IP2, GGTLC3, IGDCC4, KIF1A, CFAP276, ARHGAP6, SLC24A3, KCNS3, TRIM54, TULP1, LRRIQ1, GOLGA8O, DIRAS2, TNN, CD55, PLSCR4, CTNNA2, CECR2, ENPP3, KRT80, OCA2, CAPN12, FAR2, FAHD2A, COL25A1, SYT12, KCTD1, ANO4, KCNA3, GDF9, SOX18, PCYT1B, FBXO24, ACACB, ARHGAP36, TMEM139, PROK1, SYDE2, KCTD16, EFNA4, HES6, TNMD, IGFBP2, TMEM132E, ITPKA, LYPD6, PTCH1, C14orf180, C6, UGT8, KISS1R, TMSB10, ALOX12B, NEB, SETBP1, CNFN, CATSPER2, GPR61, SPDYA, GJD4, SLC34A2, HK2, FGF7, C1QTNF7, CDADC1, PCSK5, FJX1, BBOX1, KCTD8, CACNA1B, CLSTN2, GOLGA8Q, NOS3, KCNJ3, PCDHB7, SLC4A5, MXRA8, KCNH8, SVEP1, PXDC1, SNAI1, TP63, ARAP2, KASH5, SPATA25, ADAMTS17, WDR17, HES1, SCEL, VWA1, TRAM2, ABCD2, APBA1, VSIG10L, GALE, TMEM163, CTSC, TIMP4, CMA1, PTP4A3, LANCL3, GNAO1, SFTPA1, TAX1BP3, SNAP91, PRR19, ACOT12, TTC39B, TNFRSF11B, DNAAF1, LCN12, TSC22D1, EDARADD, PPARGC1A, LIMK1, ALDH1A3, AQP8, CDKN1A, CMYA5, BCL11B, ROR1, CDC42BPG, ZNF98, LZTS1, HTR1E, MET, TC2N, MTARC2, HMGCS2, FGFBP2, TENM1, DLG2, NEURL1B, SPRY4, TMPRSS6, NID1, OLFM3, TUB, CLGN, UBE2QL1, FAM181B, PDLIM3, DDIT4L, SYTL5, CCR3, FRMPD1, IQCH, FSTL3, L3MBTL4, GSDMB, SYT8, DDB2, EFNA3, CAMK1, ROPN1B, FAM163A, PEX5L, AOC1, TFCP2L1, SNX22, PAX1, TMEM255A, SCN1B, STXBP6, CCDC42, MIOX, ALDH3B1, STK32B, PKDCC, GLDC, SERTM1, UPK3A, C1orf116, VIPR2, CDT1, ELFN2, TIFA, TMEM132D, FGF10, CSPG5, GALNTL6, CNIH3, DHRS3, HDAC4, GLT8D2, WNT9B, MAST1, PLCD3, SKOR2, SEMA3F, PDGFRA, PLPP2, MEDAG, TSPAN8, SEMA5B, CBARP, RHOC, TTC9, ABCC4, PIWIL1, DHRS2, CSF2, PRTG, DAPL1, TCEAL2, DKK2, NGEF, KCNQ3, RGL3, PNMT, DMBT1, TMEM44, ITGA6, FAM167B, TTN, BMPER, PDE9A, FGF11, SPX, CATSPER1, TDRD9, SEMA3D, CLUL1, KCNK5, CFAP54, PTPN20, PCDH12, CELF5, DSEL, HOGA1, ZMAT3, DNAJB4, LPL, SRARP, PTPRD, IL6R, SYCE3, PLCH1, MELTF, MAMDC2, LIPH, FAM20A, ARC, EDIL3, CDSN, TDRD5, GOLGA7B, BASP1, MYO1G, HIGD1B, THRSP, KIFC2, ODAM, SNTA1, TSSK6, ADAM21, IER5, BEAN1, SLC4A4, MAGEL2, TIMP1, COLEC10, GHR, PLAU, FRMPD4, BRSK2, MMRN1, LRG1, GAS1, MRAP2, ST3GAL6, TMEM174, FN1, PKNOX2, STEAP2, FAM124A, MTUS2, MFGE8, ANGPTL5, ARHGEF38, IFFO2, NPFFR1, USP2, FAXC, GABBR2, LIFR, SLC6A14, HEPH, LAMB4, PC, RGS9, C1QTNF1, TNIK, SLPI, ABR, FAM13C, CCBE1, PCK1, UNC13C, CBLN2, MYOM3, CACNA1D, TSPAN19, CLMP, MTMR7, HECW1, SLC29A4, SDC3, TEAD4, GDF10, OGN, RFX8, ASB12, MN1, GALNT9, NPTX1, TSPAN18, LRATD2, KIZ, NT5DC2, CLRN3, ASXL3, FTCDNL1, CDH15, ANKDD1A, INHBB, SLITRK5, BHLHE41, STX11, COL6A6, IGFBP6, TENT5C, MAP1LC3C, CACNB1, LPAR5, SLITRK2, TMPRSS3, SLC5A8, ADIG, LRRC4C, LTK, CITED1, SCRG1, AADAC, S100A6, AQP6, CASKIN1, ARHGDIG, ACKR3, CXXC4, TMEM98, MEGF9, HSD11B2, SLC6A15, CAPN6, RSPH9, TMC5, BRINP2, CD164L2, LGR5, PLAAT5, CADM3, CCDC80, CYTL1, LRP1B, CAPNS2, GRIA3, OLFML1, CLDN10, SLC26A4, F2R, CCSER1, KIF19, TRIM9, SLITRK4, CFAP90, ILDR2, DUSP15, COL11A1, ERP27, RXFP4, ASPHD1, PPFIA2, PLA2G5, SFN, UGT2B11, FAM216B, RFX2, LAMP5, ST20-MTHFS, EFHB, HMGCLL1, NAIP, GSTM3, C1orf87, MAPK4, P4HA2, MT1H, SLC5A5, SYNDIG1, GAP43, CDH4, CAMK2N2, ENTPD2, CNTN3, GRIK1, UNC5B, CASQ2, TNNT3, FOXD3, NRG4, RASL11A, RIMS4, CACNA2D2, KIRREL3, PHYHIP, KRT85, MYLK4, IGFBP3, KLK3, CCM2, OR1L8, KCND2, PRKCA, PDZRN4, RASGRF1, OMD, KRT15, SLC22A3, GPR63, CYP7B1, MMP14, KLK10, GPR37L1, ZNF658, ATP8A2, ST6GALNAC6, TENM3, PPM1L, CDKL1, ZMAT4, HRH1, DZIP1L, TBX5, MARCHF10, EMID1, TBXA2R, MLPH, PBX4, CYP21A2, C1QL1, TAFA5, GJA4, CST6, FREM2, DPY19L1, GLI1, HEY2, LBR, PLA2G2E, RAMP1, C10orf67, STX19, DUSP8, APOC1, CFAP299, ALS2CL, TMSB15A, SEPTIN3, ZFPM2, NLRP12, ITGA3, PAK3, TGM2, PRKN, SELENOV, KCNV1, PCSK2, ATOH7, RELL1, C19orf33, SYP, OPCML, SCGB2A1, KLHL10, STK32A, DNAAF8, EFNB1, CHRM3, CIMIP6, RNASE10, TNS1, MYO6, ATP8B2, WDR38, SLC35F4, GLT1D1, NT5C1A, RYR1, KCNA1, CCDC141, EFEMP1, PEAR1, ART4, MDK, NLGN1, PROM1, TMSB4X, STPG3, TMEM108, SFRP5, SLC7A1, TMEM63B, SLC9D1, DRC9, ADRA1B, CDH13, ABCA9, RNF183, RINL, TFF3, VWA7, IGFBPL1, SPATA31H1, NPW, KERA, PGR, MOB3B, APOBEC2, IRAK1, WNT11, PRDM1, CFAP47, MYH6, ENO4, PHLDA3, RAPGEF5, ZNF710, CNTNAP3, GAS2L2, XKRX, PPFIA4, AGPAT4, ELFN1, ATP2C2, QRFPR, KCNN4, SYT1, TECTA, ROPN1L, BID, HAP1, B3GNT3, PRR29, GSN, ECT2L, RGS8, EGR1, PODN, DPYSL3, PRTN3, PTPRQ, TNC, UBTD1, VSTM4, BCL2L11, GRAMD2A, LY6E, NPTXR, S1PR3, GPRASP1, LINGO2, CDC42EP3, SYT16, PRR32, DIO2, PHLDA2, STING1, PDZK1IP1, SLC26A7, SLC6A1, SHISA6, IGSF1, TMEM100, AKR7A3, PITPNM2, MYEF2, SYNC, SPMIP6, NAV3, AGR3, PTMS, CDH11, ARHGAP19, FIBIN, XKR5, SMPDL3B, IL1RAP, GPR161, NEXMIF, SERINC2, ABLIM1, ANKRD35, BANF2, C14orf132, PLEKHA4, DDX25, TMEM59L, FOXQ1, ENPP1, MDH1B, OSBPL6, FBXO30, SCARA3, SLC30A3, TMEM232, CDH16, FBXO17, ARSI, CLCNKA, MS4A12, ECM2, MAGEE2, C2orf81, MUC20, CTSH, TRIM61, TREH, ABTB3, EML6, SPAG5, GPRC5B, CKLF, C10orf95, HSPB6, CDC42EP1, SPINT1, MPZL3, FAXDC2, STXBP5L, SLCO4A1, GTF2H4, SEMA6D, TRIM47, DUSP4, FABP4, OPHN1, APLNR, RAET1E, MESP2, H2AC25, VSTM1, WIPF3, DNAH6, NRGN, NXN, DCHS2, PALM2AKAP2, DUSP6, C15orf62, LURAP1L, CNTN1, LAMC3, TGFBR3, NEK10, CHRNA7, LAD1, MMP11, RPS6KA6, RIMBP2, RGS16, SLC9A5, SEC14L3, AKR1C2, CPEB4, FBXW10, SLC22A31, PAPSS2, GRIP1, KRTDAP, FAM133A, ABHD17C, SELENOP, USP43, EYA4, MLF1, SAXO3, PCDH11X, BHLHE40, GOLGA8R, FUT2, TMEM171, GPD1, NRCAM, BCL2, SLC6A4, IL24, B3GNT8, HPGDS, HFM1, PWWP3B, CHST6, GDF15, SGK3, CYP2E1, FREM3, OR4D10, DTX4, USP44, CXCL12, SNED1, NPDC1, GPR162, NOL4, NDRG1, LONRF3, EPS8, EPHA3, OLAH, SLC27A2, ELOVL6, PRKX, DEPTOR, PAPPA2, PAOX, LRIG1, CFAP61, DMD, WNK4, TCERG1L, KIAA2013, PRSS53, NFASC, FNDC4, CCDC188, ESRRG, PABPC1L, CDKN2B, OTOS, USB1, ARHGEF2, TPO, SLC5A2, SH3GL1, PCDH17, CCL7, TCEAL6, RBM24, COL10A1, DOK4, UCN, MUC1, MAMLD1, RIMKLA, CMTM1, SLC27A6, MLNR, OTC, IL12A, TRIM36, KLC3, CLIP3, B4GALNT3, CLDN16, RNFT2, FOXP2, SPATA9, BRINP3, CSMD2, COPZ2, COMP, BHLHE22, KCNMB2, MINDY1, YAF2, PKHD1L1, BTNL8, S100A1, ATP10A, FBXO2, NEXN, NWD1, FBLN1, MCTP2, CHODL, VLDLR, SEC14L4, ZBTB8B, PXDN, NALF1, ADGRE5, APOA1, FLRT1, PCDHGC4, CD151, GCKR, PARP4, ACOT11, IRS1, SFXN3, CHI3L2, BNIPL, PLAUR, ALDH1B1, AUTS2, SUSD2, MRO, PTCHD4, TAC1, SLC35F2, LRP8, SH3BGRL3, ZDHHC11B, PAFAH1B3, SHLD2, KLRC1, BMP5, TMEM132C, WDR72, SLC6A16, NPY5R, DHDH, PCDH8, ENAH, ADAMTS9, CBY2, MROH6, MTTP, SMIM1, CFAP43, EYA1, ASPA, ARHGEF33, DACT2, TNFSF4, OXGR1, PLPPR1, FHL2, PLEKHH1, RIPPLY3, STX1B, PLPPR3, ZPBP, DCX, NOX4, PRELID3A, FERMT1, C7, PIP5KL1, DAW1, HYAL2, ADGRV1, NSG1, PCDHAC2, TLL1, RPS6KA5, PCDHB2, RSPO3, SHC3, PRR7, SHH, C6orf52, TRIM7, PERM1, S100A4, SLC7A6, TXNDC5, UNC80, ELAPOR1, B3GALT5, TNFRSF10C, CCND2, ELOVL5, WNT7B, TMEM229A, NOX1, RXFP1, PCNX2, G0S2, LMO3, SIRPA, ICAM1, ZFYVE19, ERICH5, PNMA8B, ANKS1B, CYTH3, SASH1, FGF1, DRD4, SSC5D, POPDC1, CRIPTO, GRIN1, PALM, BICDL2, AOX1, ALPL, M1AP, OOEP, PEG3, CYP26C1, FAM110A, SUSD4, PRSS2, LRP2BP, CCL13, VWA5B1, UNC5CL, CA2, ZCWPW2, CCDC154, FAM178B, PDE11A, AMDHD1, C16orf96, ENTPD1, NAALAD2, MT-ND5, ID4, F10, MICALL2, LOC102724197, ADAM22, RTL4, KL, ARSL, RNF150, CRACR2B, ERFE, TNS3, S100A11, MFAP2, CWH43, UPP1, GPR137C, SYT2, KIT, TCEAL7, TYRO3, GCK, MT1F, CCDC110, LSAMP, GLOD5, SOX5, APLN, NPTX2, COL8A2, CCDC81, MTERF4, FAT2, ISYNA1, CACNA1H, CITED2, HES2, FNIP2, CD1A, HS3ST1, TRIM71, CASZ1, KCP, RASL11B, IFTAP, RYR2, MBNL2, ALDH1L2, TSNAXIP1, UBE2E2, KRT19, EMB, TMC6, MRC2, SCML2, RASAL2, QPCT, VASN, NANOS3, CDH24, KRTAP5-10, SLC19A2, ASGR1, MCC, PLEKHG4B, KCNJ5, EPHA6, CRY1, IFT70A, KLK13, CDC42EP5, FYN, ABCA4, ST8SIA5, COL23A1, PPIL6, CDC14B, GRIA1, KLHDC8A, NEK5, AP1S3, CHI3L1, MLLT1, CLEC4M, PLK3, EHD2, GPR4, NWD2, SMIM10, PFKFB2, WNT3, MAFB, LGALS3, HPCAL4, HSD17B3, ADGRA3, DACT1, SMAD9, SLC26A8, CA11, P3H3, CRABP2, TRMT9B, ULBP1, SHANK2, LEMD1, SLC34A3, JAG2, CYP2S1, ITGB5, STC2, CTNND2, LRRIQ3, C1orf115, TGM1, RASSF6, EGF, BCO1, NKAIN4, SPATA18, MYCN, DLG4, GRIK3, NFATC1, SMIM22, PLA2G3, KRT24, STAC, TMEM220, SIGLEC15, SH2D5, HSPA12A, ALOX15B, MFAP4, SPATA4, UPK2, CRABP1, ZNF883, TIAM1, CYP46A1, ZCCHC12, TCTN2, SYNDIG1L, CDHR3, LEFTY2, SMIM10L2B, HAPLN1, FBXO15, LEKR1, NPC2, FXYD5, MEX3A, GPT, SPRR2D, EML5, C8orf88, EPHB3, WASF1, LRFN5, PRB3, WSCD2, SRPX, GLI3, FSTL4, GFRA1, TMEM170B, PPP1R14B, F5, FAM180B, MXRA5, CCDC85A, DIO3, MAN1A1, TMC3, FMO2, TGFB1I1, S100A16, CDKN2A, REEP2, CAPN3, HBB, POMC, AMBP, AMIGO2, CORO2A, STRA6, PRDM16, PYGM, NTM, PDLIM7, RSPO4, TRPC6, FCGBP, FOXRED2, GJA5, HHIP, PANK1, TCEAL5, SHF, STX2, EPOR, PLXNA4, RNF17, TCIM, LTBP1, C8orf48, SLC39A12, KCNJ2, PNPLA1, SPSB1, EFHD2, ZNF536, ARHGAP27, NGFR, PTPRE, CFAP45, REN, GFAP, MLIP, DBNDD1, CCDC152, ELMO1, SEZ6L2, RBM20, TRHR, PPP4R4, ADAMTS18, TDRD10, HCN4, PLEC, TMEM92, APLP2, GADD45G, GATM, WDR49, PI3, KLK15, SFMBT1, ZNF750, HS6ST2, GPX1, LAMA2, PLAGL1, GDF5, EVA1A, CCDC9B, MATN2, MALL, LRATD1, FHDC1, ADORA1, PRSS57, NUPR1, TNFRSF19, CSDC2, AIF1L, CD300LG, EDA2R, VWA5B2, DNASE1L2, AKAP3, AQP5, C9orf152, LAMB3, SPRN, RAG1, DOCK9, ICAM5, GRIK4, CXorf58, AKR1C1, XDH, AHR, TMEM253, CREB5, GNB4, ALDH1A2, STARD13, TFPI, PHLPP2, CPXM1, PRKAA2, OAZ3, GOLGA8B, LMNTD1, GPR37, IRS4, GAS2, FAM81B, NELL2, PRR36, B4GALNT2, RUNX1T1, PDE1C, EFCAB13, BMP1, HOATZ, GBX2, MCMDC2, DLX4, PLEKHG1, KHDRBS2, GAS7, BCL2L2-PABPN1, KCNJ8, ARX, LY6G6C, PRRT2, CX3CL1, SPIRE2, SACK1A, EMP3, COL13A1, ROR2, ETV4, MTSS1, PRR15L, PRMT8, TTLL9, ANKK1, IL36RN, DAB2IP, NLGN3, FAM180A, ECE1, TSPO2, CDKL3, DIXDC1, GRIN2C, EPPK1, MDFI, BMP8A, CROCC2, INSM1, KCNK2, GALNT7, TDRD12, ZFP92, IQGAP2, SYNPO, PIEZO2, SGCD, GPM6A, OXCT1, RIN1, SCTR, SLC17A7, RRAS, FOXN1, GOLGA8A, SGPP2, TRAK2, PTGFR, MEI4, GPR78, SV2A, PKNOX1, RAP1GAP, S100A9, FBXW12, BCL2L10, HLX, RET, DIO1, KDELR3, CA12, ITGA2, SYN1, IL1R2, ASTN1, CFAP96, TMEM117, TRIM45, PSD3, C12orf56, PTGER1, PPARG, ADH1B, LRIT2, CYP1B1, ABCC11, PCDHB8, PAPOLB, EFHD1, PPP1R3B, C17orf107, ARHGAP24, PID1, CRACR2A, MST1R, IRAK2, MTMR11, SIPA1L2, SPMIP8, FLRT3, SDC1, ABHD1, TNFRSF10B, AEN, ADGRG3, PRRT4, COLGALT2, TSPAN2, C16orf86, NCMAP, TXNDC16, FANCD2OS, CDA, CFAP210, SLC9A2, CFAP52, CD58, C1QL4, CLU, CPAP, ZNF804B, MUC21, ENTPD8, LMTK3, XPR1, SMCO3, EPHB1, NKX2-3, TBX22, GLS2, UTS2B, SVOPL, C5AR2, RNF157, HRK, DUSP1, B3GALT2, NT5E, SLC7A4, KCNIP4, PLAC9, FOS, CTXN1, AGR2, FAM3D, HKDC1, GGCT, FAM89B, ESPN, ATP10B, OR7A5, DOK5, UNC45B, PIMREG, TMEM47, SLC16A9, CXCL17, RIPPLY1, PRR18, AHNAK2, SCN3A, KCNN2, MYOT, GPR83, RAG2, PCDHB16, ABCC6, CAMK2N1, GPC3, ZSWIM5, IER5L, HMGA2, SFTPB, CMTM3, WASF3, SLC67A1, TTC29, GREM1, KLRG1, C1QTNF12, NUAK2, BCO2, GALNT12, CFI, TRPC4, SLC1A1, EXOC3L2, RGS7BP, TRPM3, CCND1, RTN4R, KATNAL2, TMC7, TUBA4A, COL8A1, KCNJ13, FMR1NB, LYVE1, TLE4, PDLIM4, IMPA2, TENT5B, ARL6IP4, ISM1, ACR, DLL4, NIM1K, CBX2, CD44, FOXH1, PAIP2B, PRSS1, PLCL1, PLEKHD1, RFX4, CD276, SNX25, OBP2B, SRL, TIPARP, PIWIL2, GJA3, MAPK13, SLC25A33, UNC5A, NMU, CA4, MLLT3, ARHGAP23, LGALS12, C9orf43, RERGL, KIAA1755, CD109, GSTM5, DYNC1I1, PRR15, RGS11, C20orf204, DRAXIN, GABRD, FGFR2, HSD3B7, CADM2, AGRN, HMCN2, TUSC3, PRIMA1, FUT3, DYNLRB2, SLC16A7, PGA5, SEC14L6, NRP2, CYP17A1, DRICH1, SYBU, RADX, SPATA17, PRAF2, IQSEC3, FHL1, PRRX1, TREM1, FAM167A, FAM131C, CCDC33, SERGEF, HES4, DPYSL4, DNAI2, CFAP46, SFRP1, RRAGD, PROS1, LYPD3, CNTNAP1, LRCOL1, ANK2, RGS9BP, SPRED3, GIPR, DCUN1D3, GPAT3, COL9A3, ABTB2, ETV5, CRTAC1, CNTNAP2, MAD2L2, EPHA4, CDRT4, STAB2, DPP4, NICOL1, PRR9, ADGRB3, SCARA5, SLC12A5, PLXND1, BAX, PLEKHG2, PLD3, BCAR3, SLC39A14, ART5, TGFB1, BBC3, CYP26B1, CELF4, RASSF9, RDH5, TESC, PLK2, MESP1, ADH1C, CPXM2, HP, TAT, NUP62CL, RPRM, HPSE2, DGCR6, UACA, SAMD1, ABCG4, B3GNT7, SPSB4, BPIFB1, ITPR1, ENG, FAM3B, PI16, DYSF, PXYLP1, AKR1E2, MYBPH, CARTPT, IGSF5, C11orf86, AMD1, NXNL2, TMPRSS4, DPY19L2, PDE4B, SLC44A4, PRDM11, SYTL1, MYO16, ADGRA1, ST3GAL5, VSTM2L, WFS1, INAVA, DOK7, HGD, PCDHGB2, BCHE, HPN, MYH10, KLK5, PTHLH, ABCC9, PPP1R13L, MLLT11, RAB6C, CCL17, S100A5, GNA14, TEAD2, GIPC3, TTLL7, BMX, ASPNAT, SH2D4A, IGSF3, PSG1, C1S, APOE, CYP2D6, SLC25A15, S100B, PRKCQ, LCN2, LRRC8E, TMEM79, ETHE1, ALK, DCST2, ZDHHC14, CCNA1, NOS1, MMEL1, TTYH2, RASD2, EPHA2, IL20RA, NEGR1, MFSD2A, ACSM1, ENTREP2, RHOU, TMEM184A, ANKRD37, PLP2, PDZD2, PDYN, GRIN3B, LMX1B, CIMIP5, TRPM6, PPY, PCGF5, AK1, FGF4, SLC22A4, BBLN, CNTN5, SREBF1, ABCC3, UTS2R, HSDL1, CHRNB4, USP49, IGSF9B, RNF24, PELI2, GPR142, CBS, DMBX1, DGKI, CLCNKB, GP5, NETO2, CIMIP2C, MSMP, NMNAT2, CST2, PI15, ZNF560, DNAH7, CYS1, PRSS3, GPR155, ANKRD30BL, SPINK6, QSOX1, PLPP4, PLCB4, MYBPHL, TLCD1, SYT9, ABLIM3, ACTRT3, ABCC12, NTN5, NINJ1, SNCG, NHSL2, BIRC7, GGN, FIBCD1, ADAMTSL4, WNT5B, DYRK3, NOVA1, ANO5, ABCA10, ABI3BP, ACSM2A, SRRM3, ZNF474, RARB, ATP7B, C2CD4A, GRM4, DOK6, FAM171A2, CYSRT1, PALM3, CLDN1, LPAR1, DCDC1, PCDHB12, SH2D4B, SLC25A25, SPAG4, ADM, ITGAD, GOLM1, KLK11, EPHX3, TFF2, MAP2, FER1L6, CACNB4, MYL4, LDHAL6A, HIP1, CEMP1, SEC14L5, NPAS3, ENOX1, AGTR1, NR1D1, IHO1, KRT27, SULT2B1, TAF4B, CA7, PRKCE, GPER1, CHST2, CHRNA4, COL4A6, GCNA, DDX43, DBX2, TACSTD2, ACADM, CBLN1, CDKN2C, RTEL1, ABCC2, MYRIP, PLA2R1, MPPED2, KLK2, GFPT2, MYC, IDO2, KCND3, PAX9, IL17RD, ALDH1A1, HSPB8, FRAS1, DCN, ACBD7, CST5, MAB21L3, FMOD, ANKDD1B, FAM20C, TNFSF15, CHST7, EPM2A, HOXB6, KLF15, CYSLTR2, NCAM1, NRK, PLEKHN1, PPP1R16B, HTR3C, AVPR1A, TMEM130, SLC39A10, SPTBN2, TOP6BL, CAB39L, DPT, P2RY4, PTPRG, DENND6A, TRIM63, GPR132, ETNPPL, RELN, FAM234B, IP6K3, MYO3B, ANGPTL1, LAYN, LDLRAD1, LRRIQ4, SOX21, CARNS1, LIPC, BMERB1, GOLT1A, S100A7, ACTN1, BAIAP3, PRDM8, VEPH1, LSR, PCSK1N, RADIL, SH3TC2, CDH8, TRIM50, MAP3K6, ARRDC1, TGFBR1, DCAF17, CYP26A1, HUNK, TGFA, CYB5D1, CCDC87, SHISAL1, RIPOR3, PRSS23, CRLF1, SLC25A48, SOX4, PPP1R1B, SORBS2, TBC1D4, PCDHA4, SYNE1, NFE2L3, GABRB2, TTC34, HEY1, EFR3B, PTCHD3, CXCL14, CHRDL1, GLRB, SRD5A2, ULBP2, KRT14, SDC4, SFTPC, SHROOM4, LOXL1, LMOD1, SALL4, TPPP, TPD52L1, GREB1, SAMD10, CUX2, ST18, ME3, TSLP, TNR, ICAM4, TBC1D32, FAM43A, VIT, MMP16, GLDN, PRSS12, RHOV, STRADB, LGALS7B, KLK4, VAV3, ROM1, CTH, USP51, TMEM132A, DUSP23, HS6ST3, TSPAN5, PGCKA1, KLK1, DNAH8, BEX1, SAXO1, SH3BGR, SLC5A7, IPCEF1, CRYAB, XPNPEP2, TPH1, TMEM71, MOCOS, CTTNBP2
Column: 12943_2022_1665_MOESM2_ESM.xlsx-protein-coding-Gene_Name

Genes (13): SLC26A4, RARB, DUOX2, TPO, TSHR, FOXE1, PAX8, SLC2A1, SLC5A8, TIMP3, DUOX1, SLC5A5, TG
Column: 12943_2022_1665_MOESM3_ESM.xlsx-Thyroid_factors-Unnamed_3
Caption: we first performed RNA sequencing analysis of the 4 patients mentioned above (Suppl. Fig. **2**)  Additional file 3: Suppl. Table 2. List of thyroid-related factors. Based on the literature, a panel of thyroid-related factors were selected

Paper: PMC9549631 (part 4 of 4)
